Source: Rummagene, which extracts columns of genes from supplementary tables. Genes are given as human symbols even where the study used another organism, and not in the table's order.

Genes (8): IL6, IL4, IL17A, IL2, IL10, IL18, CTLA4, IL5
Column: fimmu-14-1330576.nxml-Table_1-Cytokine

Paper: PMC10806451
